Source: Rummagene, which extracts columns of genes from supplementary tables. Genes are given as human symbols even where the study used another organism, and not in the table's order.

Genes (538): ABAT, ABHD17C, ABRACL, ACADL, ACSL5, ACSM3, ACTA2, ACTB, ADAM12, ADAM28, ADAM9, ADAMTS12, ADH1B, ADHFE1, AEBP1, AGR2, AGR3, AHNAK2, AHR, AKAP7, AKR1B10, ALB, ALDH1L2, ALOX5AP, AMBP, AMIGO2, ANKRD22, ANLN, ANO1, ANPEP, ANTXR1, ANXA1, ANXA10, AOC1, AOX1, APOL1, AQP8, AREG, ARL14, ARL4C, ARPC1B, ASPN, AZGP1, BACE1, BCAS1, BCAT1, BCL2A1, BGN, BIRC3, BMAL2, BNIP3, BST2, BTG2, BUB1B, C19orf33, C1GALT1, C5, C5orf46, C6, CA4, CALD1, CAMK2N1, CAPG, CAPN8, CBS, CCDC110, CCDC69, CCL18, CCL20, CCNB1, CD109, CD36, CD55, CD58, CDCA7, CDH11, CDH17, CDH3, CDK1, CDKN3, CEACAM1, CEACAM5, CEACAM6, CEL, CELA2A, CELA2B, CELA3A, CELA3B, CEMIP, CENPF, CENPW, CEP55, CFTR, CHRM3, CKS2, CLDN18, CLIC1, CLPS, CLRN3, CLU, COCH, COL10A1, COL11A1, COL12A1, COL1A1, COL1A2, COL3A1, COL4A1, COL5A1, COL5A2, COL6A3, COL8A1, COMP, CORO2A, COXFA4L3, CPA1, CPA2, CPB1, CST1, CST2, CTH, CTHRC1, CTNND2, CTRB2, CTRC, CTRL, CTSB, CTSE, CTSK, CUZD1, CXCL10, CXCL12, CXCL5, CXCL8, CYB5A, CYP2C18, DACT1, DDX60, DHRS9, DIRAS3, DKK1, DLGAP5, DLK1, DMBT1, DPEP1, DPP10, DPYSL3, DSG3, DTL, DUOX2, ECHDC3, ECI2, ECM1, ECT2, EDIL3, EDNRA, EFNA5, EFNB2, EGF, EGFL6, EGLN3, ELAPOR1, ENO2, ENTPD1, EPB41L4B, EPHA2, EPHA4, EPHX2, EPS8L3, EPSTI1, EPYC, ERP27, ETV1, F11, F5, F8, FAM3B, FAP, FBN1, FBXO32, FCER1G, FERMT1, FGD6, FGL1, FHL2, FKBP11, FN1, FNDC1, FOXQ1, FRMD6, FXYD2, FXYD3, FXYD5, GABRP, GALNT5, GAMT, GAS2, GATM, GBP1, GBP2, GBP3, GCAT, GCG, GCNT3, GIMAP2, GJB2, GLS2, GMNN, GNMT, GP2, GPHA2, GPR137B, GPR87, GPRC5A, GPT2, GPX2, GPX8, GRB14, GREM1, GRPR, GSTA1, GUCA1C, HEPH, HK2, HLA-A, HLA-B, HMMR, HOMER2, HPGD, HPN, HSD17B6, HTR2B, IAPP, ID1, IFI16, IFI27, IFI44, IFI44L, IFI6, IFIT1, IGFBP2, IGFBP3, IGFBP5, IGFL2, IL18, IL1R2, IL22RA1, IMPA2, INHBA, INPP4B, ITGA2, ITGA3, ITGB6, ITGBL1, JADE1, JUP, KCNJ16, KCNK1, KCNK3, KCNN4, KIF11, KIF20A, KIRREL2, KLF5, KLK1, KLK6, KLK7, KRT19, KRT23, KRT6A, KRT6B, KRT7, LAMB3, LAMC2, LAMP5, LAPTM5, LBH, LCN2, LEF1, LEMD1, LGALS1, LGALS2, LGALS3, LGALS3BP, LGALS4, LIF, LIFR, LIPH, LMO3, LOX, LPAR3, LRRN1, LTBP1, LUM, LY6E, LYZ, MAL2, MAP4K4, MAT1A, MATN3, MBOAT2, MCOLN3, MCU, MELK, MET, MFAP5, MGLL, MIA, MKI67, MKNK1, MMP1, MMP11, MMP12, MMP7, MMP9, MOXD1, MPV17L, MPZL2, MSLN, MST1R, MT1E, MT1F, MT1G, MT1H, MT1M, MT1X, MTMR11, MUC13, MUCL3, MX1, MXD1, MXRA5, MYO1E, MYOF, NCAPG, NCEH1, NCF2, NDC80, NDNF, NEK2, NMU, NOX4, NPR3, NPY1R, NQO1, NR5A2, NRCAM, NRG4, NT5E, NTRK2, NUAK1, NUCB2, NUF2, NUSAP1, OAS1, OAS2, OCIAD2, OLFM4, OLFML2B, OLR1, OSBPL3, P2RX1, PAIP2B, PAK3, PALLD, PBK, PBLD, PCDH7, PDCD4, PDIA2, PDK4, PDZK1, PHGDH, PHYHIPL, PI3, PKM, PLA2G1B, PLA2G7, PLAC8, PLAT, PLAU, PLAUR, PLEK2, PLEKHG1, PLS1, PM20D1, PMAIP1, PMEPA1, PNLIP, PNLIPRP1, PNLIPRP2, POSTN, PPARG, PRDX4, PRRX1, PRSS2, PRSS3, PSAT1, PSCA, PSMB8, PSMB9, PTGS2, PTPRR, PTTG1, PXDN, RAB26, RAB31, RACGAP1, RAD51AP1, RAI14, RARRES1, RBP1, RBPJL, REG1A, REG1B, REG3A, REG3G, RGN, RGS1, RHBDL2, RHPN2, RND3, RNF186, RSAD2, RTP4, S100A10, S100A11, S100A14, S100A16, S100A2, S100A4, S100A6, S100P, SACK1D, SAMD9, SAMD9L, SCEL, SDC1, SDR16C5, SEC11C, SEL1L, SEMA3C, SERPINA5, SERPINB2, SERPINB3, SERPINB5, SERPINH1, SERPINI1, SERPINI2, SFN, SFRP2, SFRP4, SFRP5, SFTA2, SGPP2, SHCBP1, SHISA2, SIDT2, SLC12A2, SLC16A10, SLC16A4, SLC17A4, SLC1A2, SLC25A15, SLC26A9, SLC2A1, SLC30A2, SLC38A5, SLC39A5, SLC39A8, SLC3A1, SLC41A1, SLC43A1, SLC44A4, SLC4A4, SLC6A14, SLC6A6, SLC7A2, SLPI, SPARC, SPOCK1, SPRR1B, SPX, SQLE, SRPX2, ST6GALNAC1, STEAP1, STYK1, SULF1, SULF2, SYBU, SYCN, TCEA3, TCN1, TEX11, TFF1, TFF2, TGFBI, TGM2, THBS2, TIFA, TIMP1, TMC5, TMED6, TMEM154, TMEM200A, TMEM45B, TMEM52, TMEM97, TMPRSS3, TMPRSS4, TMSB10, TNFAIP6, TNFRSF11B, TNFRSF21, TNFSF4, TOP2A, TPST2, TPX2, TREM1, TRHDE, TRIM29, TRIM31, TSPAN1, TSPAN8, UBE2T, VCAN, VEPH1, VILL, VLDLR, VNN1, VSIG1, VSIG2, WNT2, XDH, ZBTB16, ZG16B, ZNF521
Column: aging-12-102844-s001..docx-0-Gene
Caption: of the overlapping genes displayed consistent expression trends in the two types of profiles (**Supplementary Table 1**)

Paper: PMC7066910
